Paper: PMC4884836
Source: Rummagene, which extracts columns of genes from supplementary tables. Genes are given as human symbols even where the study used another organism, and not in the table's order.

Column: JIR2016-7154524.nxml--Cytokines
Genes (8): IL10, IL17A, IL1B, IL2, IL4, IL6, NDP, TNF

Column: JIR2016-7154524.nxml--Placental_cytokines
Genes (7): IL10, IL17A, IL1B, IL2, IL4, IL6, NDP
